Source: Rummagene, which extracts columns of genes from supplementary tables. Genes are given as human symbols even where the study used another organism, and not in the table's order.

Genes (30): DLD, SLC31A1, PDHA1, MTF1, DLAT, GCSH, ATP7B, NDUFA1, GLS, NDUFB10, GSS, DBT, DLST, GLRX5, PDHB, LIPT1, ISCA2, NFE2L2, NDUFC1, LIAS, CDKN2A, FDX1, NDUFV2, NDUFB2, ATP7A, SLC3A1, NDUFC2, TIMMDC1, NDUFA8, NDUFB6
Column: Table1.XLSX-Sheet1-Cuproptosis-related_genes
Caption: Click here for additional data file

Paper: PMC10063920
